Paper: PMC12018917
Gene lists read by software from the paper's tables and supplementary files (Rummagene). Names were converted to human gene symbols, whatever the organism studied; row order is not kept.

Column: 41598_2025_Article_96883.nxml-Table_3-Mutant_gene
Genes (5): KIDINS220 NRP2 PCSK1 MC4R ALMS1

Column: 41598_2025_Article_96883.nxml-Table_4-Mutant_gene
Genes (10): CREBBP RAI1 MC4R TBX3 SIM1 IFT74 BBS9 PPARG DYRK1B EP300
